Paper: PMC7643681
Gene lists read by software from the paper's tables and supplementary files (Rummagene). Names were converted to human gene symbols, whatever the organism studied; row order is not kept.

Column: CAM4-9-8243-s004.xlsx-DESeq2-id
Caption: APOBEC family members—were significantly higher in CES‐P than in CES‐R/M (P‐value = .047; Table **S3**)  Table S3  Click here for additional data file
Genes (33): ABCA13, APOBEC3A, CD247, CD28, CD3E, CIMIP6, CXCL9, CXCR1, GK, GREB1, GSTA1, HJV, HLA-F, KRTAP9-1, MUC21, NLRC5, OR1E1, OR2T5, OR7G3, PGR, POSTN, RHOXF2, S100A8, SALL1, SCN5A, SERPINB13, SFRP2, SMIM17, SPAG6, SPEG, SPRR3, TGM2, TNNT1

Column: CAM4-9-8243-s003.xlsx-WES_filtered_by_FIREVAT-Gene_refGene; CAM4-9-8243-s003.xlsx-WES_filtered_by_FIREVAT-Gene
Caption: and 1894 somatic mutations identified in CES‐P and CES‐R/M, respectively, are available in Table **S2**  Table S2  Click here for additional data file
Genes (1780): AAGAB, AARS2, ABCA2, ABCA9, ABCB1, ABCB11, ABCB6, ABCC10, ABCC11, ABCC8, ABCF3, ABCG1, ABTB3, ACACA, ACAD10, ACAN, ACBD3, ACBD5, ACE, ACLY, ACOT7, ACSBG1, ACSS1, ACSS2, ACSS3, ACTB, ACTL6B, ACTR10, ACTRT2, ACVR1C, ADA2, ADAD2, ADAM11, ADAM19, ADAM23, ADAM30, ADAMDEC1, ADAMTS7, ADAMTS9, ADAMTSL3, ADARB2, ADCY2, ADCY7, ADGRB2, ADGRE3, ADGRE5, ADGRG4, ADGRV1, ADI1, ADISSP, ADRA1B, AGAP3, AGBL4, AGMAT, AGPAT3, AGRN, AGTR2, AHNAK2, AIRE, AK9, AKAP3, AKAP7, AKAP8L, ALG5, ALK, ALKBH1, ALMS1, ALOXE3, ALPK3, ALS2CL, AMER2, AMFR, AMZ1, ANGEL1, ANGPTL1, ANGPTL3, ANK1, ANK2, ANK3, ANKLE1, ANKMY1, ANKRD11, ANKRD30A, ANKRD33B, ANKRD36C, ANKRD37, ANKRD45, ANKRD50, ANKRD52, ANKS1B, ANO5, ANOS1, ANP32A, ANP32E, AP1G2, AP2A1, APBA2, APEH, API5, APOBR, APOE, APOL3, APP, APPBP2, AR, ARC, ARFGEF1, ARHGAP17, ARHGAP31, ARHGAP32, ARHGAP33, ARHGAP35, ARHGAP39, ARHGAP6, ARHGEF11, ARHGEF18, ARHGEF25, ARHGEF26, ARID1A, ARID1B, ARID3C, ARK2C, ARL10, ARMC9, ARMCX4, ARSJ, ASB2, ASF1B, ASIC2, ASIC4, ASIC5, ASTE1, ASTL, ASTN1, ASXL1, ATAD2, ATG2A, ATG3, ATMIN, ATOH7, ATP12A, ATP13A5, ATP2A3, ATP4A, ATP6AP1, ATP8A2, ATP8B3, ATPAF2, ATRX, ATXN2L, AVPR2, AXIN1, AXIN2, B3GAT3, B3GNT3, B4GALT2, B4GALT5, BACH1, BAHD1, BAMBI, BARX2, BAX, BBS2, BCAR3, BCAS1, BCAT1, BCL11B, BCL2L11, BCL9L, BCORL1, BEND2, BICRA, BIN1, BIRC6, BLTP1, BLTP3B, BMAL2, BMX, BPTF, BRCA2, BRD1, BRD3, BRD4, BRINP1, BRIP1, BRME1, BRSK1, BSN, BTBD9, BTF3L4, BTG3, BTNL3, BTNL8, BUD23, C1QTNF1, C1QTNF6, C1orf185, C21orf58, C2orf72, C3, C5AR2, C5orf34, C8A, C9orf50, CA13, CACNA1E, CACNA1H, CACNA1I, CACNA1S, CACNG7, CACYBP, CAD, CAGE1, CALHM6, CAMK2G, CAMSAP1, CAMTA1, CAND2, CARMIL2, CBLN1, CBLN3, CCDC125, CCDC141, CCDC148, CCDC180, CCDC181, CCDC28A, CCDC30, CCDC40, CCDC63, CCDC92, CCER2, CCKAR, CCND1, CCNE1, CCNK, CCNL2, CCNO, CCNT1, CCPG1, CCT2, CD93, CDC123, CDC27, CDC42, CDC42BPG, CDC42EP1, CDC73, CDH7, CDHR2, CDHR5, CDK11A, CDK13, CDK17, CDR2L, CEACAM20, CELA3A, CELSR3, CEMIP2, CENPC, CEP152, CEP162, CEP192, CEP55, CFAP251, CFAP44, CFAP46, CFAP57, CFAP74, CFAP96, CHD3, CHD8, CHIC1, CHN2, CHRM5, CHST7, CHSY3, CHTF18, CHTF8, CHUK, CIAO3, CLASP2, CLCA1, CLDN34, CLDN4, CLEC16A, CLIC6, CLPP, CLRN3, CLSTN1, CLSTN2, CLTC, CNOT12, CNPPD1, CNTFR, CNTLN, CNTNAP3, CNTNAP5, COASY, COBLL1, COL16A1, COL17A1, COL19A1, COL22A1, COL27A1, COL2A1, COL5A1, COL6A5, COL6A6, COL7A1, COLQ, COPS9, COX10, CPAMD8, CPD, CPLANE1, CPNE3, CPXM2, CRACDL, CREB5, CREBBP, CRIM1, CROCC, CRTC1, CRYBA2, CSF1, CSKMT, CSMD1, CSMD3, CSN3, CSNK1G2, CSNK1G3, CTCF, CTDSP2, CTNNA2, CTNNB1, CTR9, CTRB1, CTSW, CUL5, CUZD1, CYB5D2, CYFIP1, CYP2R1, CYP3A4, CYP3A43, CYP4A22, CYP4V2, CYP8B1, DACH1, DACT3, DAG1, DAO, DAZAP1, DCAF4L2, DCC, DCHS2, DCP1A, DDC, DDX17, DDX3X, DDX54, DDX60, DEF6, DENND2A, DENND4A, DENND4B, DGKZ, DHX34, DHX36, DHX8, DIAPH1, DIAPH2, DICER1, DIDO1, DIP2B, DIP2C, DIS3L, DISP2, DLG1, DLGAP3, DLGAP4, DMAC2, DMBT1, DMD, DMWD, DNAAF8, DNAH1, DNAH10, DNAH11, DNAH17, DNAH5, DNAH6, DNAH9, DNAI3, DNAJB14, DNAJC13, DOCK2, DOCK4, DOP1A, DOP1B, DOT1L, DPF3, DPH2, DPP9, DPYSL3, DPYSL5, DRC3, DRC7, DRD1, DRP2, DSCAM, DSG1, DSG2, DSP, DSPP, DST, DUSP10, DUSP16, DUSP8, DUSP9, DYNC1LI1, DYNC2H1, DYNC2I1, DYRK3, DYSF, DYTN, E2F7, EBLN1, ECE2, EDDM3A, EEF1D, EFCAB5, EFEMP1, EFNA4, EFTUD2, EGFL6, EGFLAM, EGR3, EHBP1L1, EIF2AK4, EIF3A, EIF3H, EIF3L, EIF4EBP3, EIF4ENIF1, EIF4G3, ELAVL3, ELF1, ELFN2, ELK4, ELMOD1, ELOA2, ELP3, ELP4, EMC10, EMCN, EML3, ENDOU, ENO4, EPHA10, EPHA4, EPHA8, EPHB1, EPHB3, EPPK1, EPS8L3, ERAP2, ESR2, ESRRG, ETS1, ETS2, EXD3, EXOC3L1, EXOC3L4, EYA1, EZHIP, F2RL3, F5, F9, FA2H, FAAH2, FAAP100, FABP12, FAM110B, FAM120B, FAM135A, FAM177A1, FAM181B, FAM184A, FAM199X, FAM221B, FAM222A, FAM43B, FAM76B, FAM9A, FAT1, FAT2, FAT3, FAT4, FBN2, FBN3, FBXL13, FBXL16, FBXO10, FBXO25, FBXO38, FCER2, FCN2, FCSK, FECH, FER1L5, FERRY3, FES, FFAR1, FFAR4, FGA, FGD3, FGD4, FGF14, FGFBP1, FGFR1, FGFR2, FHIP1A, FHIP1B, FHIP2B, FHL1, FIGN, FIGNL2, FIRRM, FIZ1, FKBP8, FLAD1, FLG, FLII, FLT3, FLYWCH1, FMN1, FMR1NB, FNBP1, FNDC1, FNDC7, FOXC1, FOXC2, FOXD4, FOXG1, FOXN3, FOXP1, FRAS1, FRMPD3, FSIP2, FTSJ3, FXR1, FZD4, FZD7, G6PC1, GABRA4, GABRA5, GABRA6, GABRD, GAL3ST3, GALNT1, GALT, GANAB, GAS7, GATA2, GBP7, GC, GCLC, GCN1, GDF5, GGT6, GK, GLIS2, GLS, GLS2, GML, GNA11, GNAI3, GNAT3, GOLGA6A, GOLGA6B, GOLGA8H, GOT1L1, GPATCH3, GPHA2, GPI, GPN3, GPR18, GPR20, GPR35, GPR61, GPR62, GPR82, GPRC6A, GPRIN2, GPT, GRID2IP, GRIK1, GRIK2, GRIN2A, GRIN2B, GRIN3B, GRIP1, GRM1, GRM5, GRSF1, GSE1, GSG1, GTF3C2, GTSE1, GUCY1B1, GYG2, H2AC11, HACE1, HAPLN3, HAS3, HAUS2, HBP1, HCN4, HCRTR1, HDAC3, HDAC5, HDAC6, HEBP1, HECTD1, HEG1, HELZ, HELZ2, HEMK2, HERC1, HERC2, HEXA, HEXIM2, HGFAC, HHLA2, HIC2, HIPK2, HIVEP2, HJURP, HLCS, HMCN1, HMGN3, HNRNPH1, HNRNPUL1, HOXA3, HOXD11, HRAS, HSD17B10, HSD17B6, HSP90AB1, HSPA8, HSPG2, HTR1A, HTR2C, HTR3A, HTR5A, HUWE1, IDH2, IER2, IFI44L, IFIH1, IFIT3, IFT172, IFT46, IGDCC3, IGDCC4, IGF1R, IGF2BP2, IGFN1, IGSF1, IGSF9B, IKZF1, IL15RA, IL16, IMPA1, IMPG2, INF2, INO80, INO80C, INO80E, INPP4A, INSR, INSRR, INTS11, INTS5, IPMK, IQSEC2, IQUB, IRF9, IRGC, IRGQ, IRX6, ISLR2, ISM1, ISY1, ISYNA1, ITGA4, ITGAD, ITGAE, ITGAM, ITGAX, ITPKB, ITPR2, ITPR3, ITPRID2, IVNS1ABP, IZUMO3, JAKMIP1, JAKMIP2, KANSL1L, KAT2A, KAT2B, KATNAL1, KAZN, KCNB1, KCNG1, KCNH2, KCNH4, KCNK4, KCNMA1, KCNQ2, KCTD3, KDM3A, KDM4B, KDM4E, KEAP1, KIAA0232, KIAA1210, KIAA1549, KIAA1549L, KIAA2012, KIDINS220, KIF18B, KIF1A, KIF1B, KIF1C, KIF20B, KIF21B, KIF26B, KIF2B, KIF4A, KIF5C, KIF6, KIR2DL1, KIRREL2, KISS1R, KLF2, KLF3, KLHDC1, KLHDC2, KLHL17, KLHL27, KLHL29, KLHL35, KLHL36, KLHL41, KLHL6, KLK7, KLRG2, KMT2C, KMT2D, KMT5B, KNL1, KNTC1, KRT13, KRT2, KRT20, KRT23, KRT35, KRT82, KRT83, KRTAP13-1, KRTAP19-8, KRTAP4-12, KRTAP5-4, L1CAM, L3MBTL4, LAMA4, LAMB2, LAMC1, LAMP2, LARP7, LAS1L, LAX1, LBX2, LCE2D, LCMT1, LCORL, LDB3, LECT2, LEMD3, LEO1, LEPR, LEUTX, LGALS1, LIAT1, LIFR, LIMA1, LIMD1, LIMK2, LINGO1, LIPG, LMAN1, LMAN2, LMBR1, LMNB1, LMNB2, LMO7, LMOD1, LMTK3, LONRF2, LOXHD1, LOXL1, LOXL4, LPIN2, LPXN, LRFN3, LRIT2, LRP1, LRP1B, LRP2, LRP2BP, LRRC15, LRRC17, LRRC30, LRRC37A3, LRRC3B, LRRC43, LRRC45, LRRC4C, LRRC70, LRRC8C, LRRC8E, LRRCC1, LRRK1, LRRN2, LRRTM3, LRRTM4, LRSAM1, LRTM3, LTV1, LURAP1L, LVRN, LY9, LZTR1, M1AP, MAB21L4, MACF1, MAGEB4, MAGEB5, MAGEF1, MAGI3, MAGT1, MAL, MAN1C1, MAN2A2, MAN2C1, MAP1A, MAP1S, MAP2, MAP3K1, MAP3K13, MAP3K5, MAP3K7, MAPK8IP3, MASP1, MAST1, MAST2, MAST3, MATCAP2, MAU2, MAZ, MBD6, MBOAT7, MBTPS1, MCC, MCF2L2, MCHR2, MCM4, MCM5, MCOLN1, MCPH1, MDGA1, MDGA2, MDK, MDN1, ME1, MED1, MED12, MED12L, MED14, MED24, MEGF6, MEGF8, MEP1A, MEPCE, MESP2, METRNL, METTL9, MFHAS1, MFN2, MFNG, MFSD8, MGAT1, MGAT5B, MIA2, MICAL3, MICALL1, MIDN, MIGA1, MINAR2, MKI67, MKNK1, MLH1, MMP15, MMRN2, MN1, MNMIP1, MOCOS, MOGS, MOK, MPDZ, MPRIP, MRAP, MRE11, MRM1, MROH2A, MRPL12, MRPL15, MRPL3, MRPL35, MRTFA, MS4A7, MSC, MSH2, MSH3, MSH4, MSH6, MSRB3, MTF1, MTF2, MTHFD2L, MTHFSD, MTOR, MTSS2, MTUS1, MTUS2, MUC12, MUC16, MUC17, MUC2, MUC4, MUC6, MVD, MX1, MYEF2, MYG1, MYH10, MYH11, MYH8, MYLK, MYO15A, MYO18B, MYO1A, MYO5C, MYO7A, MYO9B, MYOF, MYOM2, N4BP2, NAA16, NAA25, NACA, NADK, NAMPT, NANOGNB, NANOS1, NAPB, NAV1, NBAS, NBEAL1, NBEAL2, NBPF10, NBPF8, NCK2, NCKAP1, NCOA1, NCR1, NDUFAF1, NEB, NECTIN1, NEDD4, NEFH, NEFL, NEK1, NEK8, NEO1, NETO1, NEURL1B, NEURL4, NF1, NFATC1, NFE2L3, NFKB2, NFKBIZ, NGFR, NHERF2, NHLRC2, NHS, NID2, NIN, NKX1-1, NKX1-2, NLRP1, NLRP8, NMNAT1, NMT2, NNT, NOAZFP, NOBOX, NOD1, NOL4, NOP53, NOS2, NOS3, NOSTRIN, NOTCH1, NOTCH2, NOX5, NPHS1, NPRL2, NPTX1, NPVF, NR0B1, NR2C2, NR2C2AP, NRAP, NRDE2, NRIP1, NRK, NSD1, NSD2, NSD3, NSDHL, NSMF, NTHL1, NTN5, NUBP1, NUCB2, NUDT2, NUP107, NUP214, NUP54, NUSAP1, NUTM2A, NWD1, NYNRIN, OAS2, OBSCN, OBSL1, OCA2, OCLN, OCM2, ODF2L, OFD1, OGT, OLFM2, OPALIN, OPHN1, OPN5, OR10H3, OR10H5, OR10J5, OR1A2, OR1D2, OR1D5, OR1L3, OR4K2, OR4N2, OR51M1, OR52D1, OR5D16, OR5L1, OR6C6, OR7D4, OR7E24, OR8H1, OSBP, OSR2, OSTC, OTUD7B, OVCH2, P4HA3, P4HB, P4HTM, PABPC1L, PABPC4L, PADI4, PAFAH1B1, PALD1, PALM3, PAN3, PANK2, PAPOLB, PAPPA, PARD6B, PARP12, PARS2, PBRM1, PBXIP1, PCCA, PCDH11X, PCDH12, PCDH19, PCDH9, PCDHA3, PCDHB13, PCDHB3, PCDHB4, PCDHGA12, PCDHGA5, PCDHGA8, PCDHGB3, PCMTD1, PCNT, PCSK1, PDCD6IP, PDE4D, PDILT, PDK2, PDK3, PDLIM5, PDZD4, PDZRN4, PEAK3, PFAS, PFKFB1, PGAP6, PGBD1, PGPEP1, PHACTR1, PHC2, PHF21B, PHF8, PHOX2B, PHPT1, PHRF1, PHTF1, PI4KA, PIAS3, PIDD1, PIEZO1, PIGO, PIGS, PIK3CA, PILRB, PINX1, PKDCC, PKHD1, PKHD1L1, PKLR, PKP2, PLA2G1B, PLA2G6, PLAAT5, PLCB2, PLCH2, PLEC, PLEK2, PLEKHA6, PLEKHB1, PLEKHG4B, PLEKHM2, PLEKHS1, PLIN3, PLPPR1, PLPPR4, PLXNB1, PLXNB2, PLXNB3, PNPLA6, PNRC1, POFUT1, POLE, POLK, POLR1D, POLR2A, POLR2B, POLR2F, POTEC, POU2F1, POU3F3, POU4F2, POU4F3, PPARA, PPFIA2, PPFIA4, PPP1R12A, PPP1R1C, PPP1R26, PPP1R35, PPP2CB, PPP2R5A, PPP3CB, PRAG1, PRC1, PRDM14, PRDX4, PREX1, PRICKLE1, PRKAR1B, PRMT5, PROSER3, PRR11, PRR30, PRRC2C, PRRT3, PRSS48, PRXL2B, PSMB3, PSTK, PTCH1, PTCHD1, PTEN, PTH2R, PTOV1, PTPN14, PTPRB, PTPRD, PTPRF, PTPRG, PTPRH, PTPRN2, PUM1, PUM3, PVRIG, PWP2, PXDN, PXDNL, PYGB, PZP, QPRT, QTRT1, R3HCC1, RAB11B, RAB32, RAB35, RAB3D, RAB3GAP1, RAB4A, RADIL, RAG1, RALGAPA1, RANBP9, RANGAP1, RAP1GDS1, RASAL2, RASAL3, RASEF, RASGRF2, RASGRP2, RASIP1, RBM15, RBM41, RBM5, RBMXL3, RCC1L, RD3L, RECK, REG3A, RESF1, REV3L, RFFL, RFPL4B, RFX7, RGL3, RGS20, RHBDL3, RIC3, RIF1, RIMBP2, RINL, RIPOR1, RIPPLY3, RMDN3, RMP64, RNF10, RNF112, RNF113B, RNF170, RNF19A, RNF20, RNF207, RNF214, RNF215, RNF216, RNF217, RNF25, RNF34, ROBO1, ROCK1, RP1L1, RPA1, RPIA, RPL22, RPP38, RPS6KA4, RRAGB, RSF1, RSPH9, RTL5, RTN1, RUFY1, RUSC1, RYR2, RYR3, SACK1A, SACK1B, SACK1D, SACK1H, SAFB, SAFB2, SALL2, SANBR, SASH1, SATB2, SBK1, SBNO2, SCAF1, SCAF4, SCAP, SCAPER, SCARB1, SCEL, SCGB2B2, SCML2, SCN2A, SCN3A, SCNN1B, SCNN1D, SCP2D1, SCRN1, SCTR, SCYL2, SDK2, SEC23IP, SEC24B, SEC24C, SEC31A, SEC31B, SECISBP2L, SELP, SEMA3A, SEMA3G, SEMA4F, SEMA4G, SEMA5A, SEMA5B, SERPINI2, SETBP1, SETD1B, SETD2, SETMAR, SF3B1, SFI1, SFPQ, SFRP5, SFSWAP, SGSM2, SH2D4B, SH3BGR, SH3BP1, SH3BP4, SH3PXD2B, SH3RF3, SH3YL1, SHANK1, SHANK3, SHC4, SHOX2, SHROOM1, SHROOM4, SIGIRR, SIGLEC1, SIGLEC15, SIGMAR1, SIK3, SIN3A, SIPA1, SIRAL1, SIRT6, SKA3, SLC12A2, SLC12A3, SLC13A3, SLC16A6, SLC17A5, SLC17A8, SLC17A9, SLC22A10, SLC22A11, SLC22A31, SLC25A10, SLC25A14, SLC25A39, SLC25A47, SLC27A1, SLC30A6, SLC30A8, SLC35A2, SLC36A4, SLC38A5, SLC40A1, SLC43A3, SLC44A2, SLC48A1, SLC4A5, SLC6A16, SLC6A19, SLC6A20, SLC9A3, SLC9A8, SLCO1B3, SLCO4A1, SLFN5, SLITRK3, SLK, SLX4, SMAD4, SMAD7, SMAP1, SMAP2, SMARCC1, SMC6, SMOC2, SMPD1, SMYD1, SMYD5, SNAP25, SNPH, SNRNP27, SNX11, SNX18, SNX8, SON, SORCS1, SOS2, SOST, SPAG17, SPATA13, SPATA31C1, SPATA31D1, SPDYE4, SPECC1, SPEF2, SPEG, SPEN, SPMIP7, SPN, SPNS2, SPNS3, SPO11, SPRED3, SPRTN, SPTA1, SPTBN5, SPTLC2, SRBD1, SRP68, SRPRA, SRRM2, SSBP4, SSC5D, ST3GAL6, ST8SIA6, STAB1, STARD13, STARD9, STAT1, STIM1, STIM2, STK11, STKLD1, STOX1, STPG4, STX16, STX5, SULT2B1, SUPT3H, SUPT5H, SURF6, SV2A, SVEP1, SWAP70, SYCP2, SYCP2L, SYK, SYT16, SYTL2, SYTL5, SZT2, TAAR5, TAAR6, TAAR8, TAF1, TAF1L, TANC1, TANGO6, TAS2R41, TAS2R50, TBC1D1, TBC1D17, TBC1D26, TBCC, TBL1X, TBL1XR1, TBX18, TBX2, TCF3, TCF7, TCF7L2, TCHH, TDRD6, TENM3, TERT, TEX11, TEX14, TEX26, TFAM, TFAP2C, TGFB1I1, TGFBRAP1, TGM4, THAP11, THBS2, THOC2, TICAM1, TICRR, TIGD4, TIMELESS, TKFC, TLNRD1, TLR9, TMA16, TMC7, TMCC1, TMEM101, TMEM121, TMEM125, TMEM131, TMEM134, TMEM143, TMEM14B, TMEM200A, TMEM255B, TMEM37, TMEM61, TMEM67, TMEM74B, TMIGD2, TMPRSS11A, TMPRSS15, TNC, TNFRSF13C, TNFRSF14, TNKS2, TNPO3, TNS2, TOP3A, TOPAZ1, TOPORS, TOR1AIP2, TOR2A, TP53, TPO, TPR, TPRN, TRAK1, TRANK1, TRAP1, TRDN, TRIM2, TRIM25, TRIM35, TRIM38, TRIM64B, TRIM71, TRIO, TRMT2B, TRMT9B, TRPC4, TRPM1, TRPM3, TRPM6, TSC1, TSC2, TSHR, TSHZ1, TSN, TSNARE1, TSPAN11, TSSK1B, TSTD2, TTBK2, TTC29, TTC5, TTC7A, TTF1, TTLL10, TTN, TUB, TUBB1, TUBGCP6, TVP23A, TXNL4A, TYR, U2SURP, UACA, UAP1L1, UBE2O, UBE3B, UBQLN2, UBXN11, UBXN6, UBXN7, UCHL3, UCP2, UGP2, UGT3A1, UIMC1, ULK2, UNC5C, UNC79, UPF1, URGCP, UROC1, USP1, USP21, USP24, USP31, USP35, USP53, USP54, USP7, UTP20, UTS2R, VAV3, VBP1, VDAC3, VGLL4, VPS26A, VPS33B, VPS41, VPS50, VPS72, VPS9D1, VWA3B, VWA5B1, VWDE, WASHC4, WASHC5, WBP1, WBP2, WDFY3, WDFY4, WDR12, WDR13, WDR18, WDR20, WDR37, WDR47, WDR62, WDR64, WDR75, WDR81, WEE1, WFIKKN1, WFS1, WHAMM, WNK1, WNT6, WRAP73, WSCD1, XAB2, XIRP2, XKR6, XPO5, XPOT, XRCC1, XRCC6, XRRA1, YEATS2, YIF1B, YJEFN3, YLPM1, ZBTB10, ZBTB20, ZBTB3, ZBTB4, ZBTB40, ZBTB7B, ZC3H11A, ZC3H7A, ZCCHC14, ZCWPW2, ZDHHC11, ZDHHC5, ZFAND4, ZFHX2, ZFHX4, ZFP90, ZFP91, ZKSCAN3, ZKSCAN4, ZKSCAN5, ZMIZ1, ZMYM1, ZMYM3, ZMYM4, ZMYM5, ZMYND19, ZNF10, ZNF140, ZNF148, ZNF189, ZNF211, ZNF219, ZNF236, ZNF239, ZNF292, ZNF317, ZNF333, ZNF33B, ZNF341, ZNF343, ZNF345, ZNF35, ZNF350, ZNF419, ZNF423, ZNF429, ZNF443, ZNF462, ZNF469, ZNF479, ZNF497, ZNF512B, ZNF516, ZNF536, ZNF585A, ZNF598, ZNF600, ZNF644, ZNF674, ZNF681, ZNF684, ZNF687, ZNF695, ZNF703, ZNF71, ZNF714, ZNF747, ZNF750, ZNF777, ZNF778, ZNF780B, ZNF787, ZNF829, ZNF83, ZNF835, ZNF850, ZNF865, ZNF91, ZNF99, ZSCAN20, ZSCAN21, ZSCAN32, ZSWIM8, ZYX

Column: CAM4-9-8243-s003.xlsx-CGC_tier1-576_driver_genes_based_on_Cancer_Gene_Census_database_Tier1
Caption: and 1894 somatic mutations identified in CES‐P and CES‐R/M, respectively, are available in Table **S2**  Table S2  Click here for additional data file
Genes (576): ABI1, ABL1, ABL2, ACKR3, ACSL3, ACVR1, ACVR2A, AFDN, AFF1, AFF3, AFF4, AKT1, AKT2, ALK, AMER1, APC, APOBEC3B, AR, ARHGAP26, ARHGEF12, ARID1A, ARID1B, ARID2, ARNT, ASPSCR1, ASXL1, ATF1, ATIC, ATM, ATP1A1, ATP2B3, ATR, ATRX, AXIN1, AXIN2, B2M, BAP1, BARD1, BAX, BCL10, BCL11A, BCL11B, BCL2, BCL3, BCL6, BCL7A, BCL9, BCL9L, BCOR, BCORL1, BCR, BIRC3, BLM, BMPR1A, BRAF, BRCA1, BRCA2, BRD3, BRD4, BRIP1, BTG1, BTK, BUB1B, CACNA1D, CALR, CAMTA1, CANT1, CARD11, CARS1, CASP8, CBFA2T3, CBFB, CBL, CBLB, CBLC, CCDC6, CCNB1IP1, CCND1, CCND2, CCND3, CCNE1, CD274, CD74, CD79A, CD79B, CDC73, CDH1, CDH11, CDK12, CDK4, CDK6, CDKN1B, CDKN2A, CDKN2C, CDX2, CEBPA, CEP43, CHCHD7, CHD4, CHEK2, CIC, CIITA, CLIP1, CLTC, CLTCL1, CNBP, CNOT3, CNTRL, COL1A1, COL2A1, CREB1, CREB3L1, CREB3L2, CREBBP, CRLF2, CRTC1, CRTC3, CSF3R, CTCF, CTNNB1, CUX1, CXCR4, CYLD, DAXX, DCTN1, DDB2, DDIT3, DDR2, DDX10, DDX3X, DDX5, DDX6, DEK, DICER1, DNAJB1, DNM2, DNMT3A, DROSHA, EBF1, EGFR, EIF3E, EIF4A2, ELF4, ELK4, ELL, EML4, EP300, EPAS1, EPS15, ERBB2, ERBB3, ERBB4, ERC1, ERCC2, ERCC3, ERCC4, ERCC5, ERG, ESR1, ETNK1, ETV1, ETV4, ETV5, ETV6, EWSR1, EXT1, EXT2, EZH2, EZR, FANCA, FANCC, FANCD2, FANCE, FANCF, FANCG, FAS, FAT1, FAT4, FBXO11, FBXW7, FCGR2B, FCRL4, FES, FEV, FGFR1, FGFR2, FGFR3, FGFR4, FH, FHIT, FIP1L1, FLCN, FLI1, FLT3, FLT4, FOXA1, FOXL2, FOXO1, FOXO3, FOXO4, FOXP1, FSTL3, FUBP1, FUS, GAS7, GATA1, GATA2, GATA3, GNA11, GNAQ, GNAS, GOLGA5, GOPC, GPC3, GPHN, GRIN2A, H3-3A, H3-3B, H3C2, H4C9, HERPUD1, HEY1, HIF1A, HIP1, HLA-A, HLF, HMGA1, HMGA2, HNF1A, HNRNPA2B1, HOOK3, HOXA11, HOXA13, HOXA9, HOXC11, HOXC13, HOXD11, HOXD13, HRAS, HSP90AA1, HSP90AB1, IDH1, IDH2, IGH, IGK, IGL, IKBKB, IKZF1, IL2, IL21R, IL6ST, IL7R, IRF4, IRS4, ITK, JAK1, JAK2, JAK3, JUN, KAT6A, KAT6B, KCNJ5, KDM5A, KDM5C, KDM6A, KDR, KDSR, KEAP1, KIF5B, KIT, KLF4, KLF6, KLK2, KMT2A, KMT2C, KMT2D, KNL1, KRAS, KTN1, LASP1, LATS1, LATS2, LCK, LEF1, LIFR, LMNA, LMO1, LMO2, LPP, LRIG3, LRP1B, LYL1, LZTR1, MAF, MAFB, MALT1, MAML2, MAP2K1, MAP2K2, MAP2K4, MAP3K1, MAP3K13, MAPK1, MAX, MDM2, MDM4, MECOM, MED12, MEN1, MET, MITF, MLF1, MLH1, MLLT1, MLLT10, MLLT11, MLLT3, MLLT6, MN1, MPL, MRTFA, MSH2, MSH6, MSI2, MSN, MTCP1, MTOR, MUC1, MUTYH, MYB, MYC, MYCL, MYCN, MYD88, MYH11, MYH9, MYO5A, MYOD1, NAB2, NBN, NCOA1, NCOA2, NCOA4, NCOR1, NCOR2, NDRG1, NF1, NF2, NFATC2, NFE2L2, NFIB, NFKB2, NFKBIE, NIN, NKX2-1, NONO, NOTCH1, NOTCH2, NPM1, NR4A3, NRAS, NRG1, NSD1, NSD2, NSD3, NT5C2, NTRK1, NTRK3, NUMA1, NUP214, NUP98, NUTM1, NUTM2B, NUTM2D, OLIG2, P2RY8, PAFAH1B2, PALB2, PATZ1, PAX3, PAX5, PAX7, PAX8, PBRM1, PBX1, PCM1, PDCD1LG2, PDE4DIP, PDGFB, PDGFRA, PDGFRB, PER1, PHF6, PHOX2B, PICALM, PIK3CA, PIK3CB, PIK3R1, PIM1, PLAG1, PLCG1, PML, PMS2, POLD1, POLE, POLQ, POT1, POU2AF1, POU5F1, PPARG, PPFIBP1, PPM1D, PPP2R1A, PPP6C, PRCC, PRDM1, PRDM16, PREX2, PRF1, PRKACA, PRKAR1A, PRRX1, PSIP1, PTCH1, PTEN, PTK6, PTPN11, PTPN13, PTPRB, PTPRC, PTPRK, PTPRT, QKI, RABEP1, RAC1, RAD21, RAD51B, RAF1, RANBP2, RAP1GDS1, RARA, RB1, RBM10, RBM15, RECQL4, REL, RET, RHOA, RHOH, RMI2, RNF213, RNF43, ROS1, RPL10, RPL22, RPL5, RPN1, RSPO2, RSPO3, RUNX1, RUNX1T1, SALL4, SBDS, SDC4, SDHA, SDHAF2, SDHB, SDHC, SDHD, SET, SETBP1, SETD2, SF3B1, SFPQ, SFRP4, SH2B3, SH3GL1, SIX1, SLC34A2, SLC45A3, SMAD2, SMAD3, SMAD4, SMARCA4, SMARCB1, SMARCD1, SMARCE1, SMO, SND1, SOCS1, SOX2, SPEN, SPOP, SRC, SRSF2, SRSF3, SS18, SS18L1, SSX1, SSX2, SSX4, STAG2, STAT3, STAT5B, STAT6, STIL, STK11, STRN, SUFU, SUZ12, SYK, TAF15, TAL1, TAL2, TBL1XR1, TBX3, TCEA1, TCF12, TCF3, TCF7L2, TCL1A, TENT5C, TERT, TET1, TET2, TFE3, TFEB, TFG, TGFBR2, TLX1, TLX3, TMEM127, TMPRSS2, TNFAIP3, TNFRSF14, TNFRSF17, TOP1, TP53, TP63, TPM3, TPM4, TPR, TRA, TRAF7, TRB, TRD, TRIM24, TRIM27, TRIM33, TRIP11, TRRAP, TSC1, TSC2, TSHR, U2AF1, UBR5, USP6, USP8, VHL, WAS, WDCP, WIF1, WRN, WT1, WWTR1, XPA, XPC, XPO1, YWHAE, ZBTB16, ZFHX3, ZMYM2, ZNF331, ZNF384, ZNF521, ZRSR2
